Gene lists read by software from the paper's tables and supplementary files (Rummagene). Names were converted to human gene symbols, whatever the organism studied; row order is not kept.

Genes (30): ACTA2, ADAMTS10, CBS, COL1A1, COL3A1, COL5A1, COL5A2, EFEMP2, ELN, FBLN5, FBN1, FBN2, FLNA, HCN4, LTBP2, MAT2A, MFAP5, MYH11, MYLK, NOTCH1, NUP43, PLOD1, PRKG1, SKI, SLC2A10, SMAD3, TGFB2, TGFB3, TGFBR1, TGFBR2
Column: 12967_2022_Article_3251.nxml--Gene
Caption: Roche panel consisting of 30 genes related to aorthopathies and connective tissue disorders (Table **1**)  Analyzed genesACTA2ADAMTS10CBSCOL1A1COL3A1COL5A1COL5A2EFEMP2ELNFBLN5FBN1FBN2FLNAHCN4LTBP2MAT2AMFAP5MYH11MYLKNOTCH1NUP43PLOD1PRKG1SKISLC2A10SMAD3TGFB2TGFB3TGFBR1TGFBR2

Paper: PMC8787943
